Source: Rummagene, which extracts columns of genes from supplementary tables. Genes are given as human symbols even where the study used another organism, and not in the table's order.

Genes (1711): PSMD12, IDE, FKBP3, LAGE3, MRPS25, SYTL1, SEPTIN10, KARS1, STAT1, PSMC1, TPM4, ABCC1, PSPC1, SF3B3, GSTZ1, EPPK1, CTNND1, ATP5F1A, PSMA3, SCARB2, EML2, RNPEP, FBLN1, SDHA, ERP29, GLUD1, LGALS3BP, RACK1, MAOA, MX2, HDLBP, EIF1AY, ANXA3, APEH, KRT16, ATP5F1B, SF3A1, GPD2, DBNL, MYL6, BCAP31, COXFA4L3, S100A7, GLYR1, EIF5A, PSMA6, PLAA, HSPA9, PRDX5, ANXA4, KLK11, PYGL, KRT13, IDH3A, EIF4G1, SYNCRIP, UQCRC2, COPB2, CNPY3, CAST, PSMC4, FLNB, ETFDH, SEPTIN2, PTGES3, AP3D1, RAB14, TPP2, KRT6A, ENO1, ZFPL1, TACSTD2, GRIPAP1, DARS1, INPPL1, BACC1, DCTN2, H1-5, GPAA1, CPT2, LASP1, YBX3, ADK, SEC31A, RAN, SRPRA, FLNA, RAB10, ASS1, TUBB4B, ADAR, ALDH7A1, ANP32B, GMPPA, SRSF6, COX5A, KRT7, PSMB7, RPL29, ECHS1, PSAP, ERLIN2, VAC14, SLC7A5, KRT19, COA3, BDH2, VDAC1, TMX1, MINPP1, CNP, NUDCD2, CBR1, TLN1, MIX23, FTL, MAN2B1, RDX, ATP5PO, HEATR5B, DNAJA1, MGST1, TMT1A, HMGB1, GET3, F11R, COPG1, HCCS, RPL19, SLC25A13, SF3A2, ARHGAP1, TGM2, ABHD16A, GPX1, ALOX15, DDX41, BAIAP2, ELOB, RPL9, TPI1, TSLIG3A, FUBP3, ACOT2, TXNL4A, SDF2, PTBP3, MT-CO3, CLN5, MVP, GTF2I, RPL27A, CTBS, PSMA1, ABHD14A-ACY1, ACOT9, CMPK1, MARCHF5, RARRES1, SEC16A, ALDH3A1, OLA1, DLG1, CDC42BPG, EIF3I, NANS, MDK, TRIP6, KRT18, TSTD1, SCP2, CASP4, UGP2, PSMC5, PAFAH1B3, APEX1, TAPBP, VAT1, APMAP, ALDH3A2, DCPS, USP7, CTSA, RAB3GAP2, STUB1, GLTP, UGDH, SLIT1, HSDL2, DUOX2, CCDC124, SFPQ, GFPT1, WARS1, IDH1, KHSRP, S100A11, TUBB, NRDC, MSN, ACTR1B, PON2, HNRNPR, LRRC1, ADH1C, WASHC2C, GNB2, STMN1, USO1, BLMH, MYH9, CPSF4, VCP, RNF114, PTGES2, LAMA3, ATL3, PSMA5, COPG2, TRA2A, SERPINH1, LRRC59, SNX2, RAD23B, NDUFS5, PKP3, PSMC2, CAND1, PSMD5, PROM1, ALB, FASN, DHRS3, HLA-B, PDHX, ARFGAP1, LSM4, GAK, YLPM1, DSC3, PIGR, SEC63, PDIA4, SART3, CAPS, HEXA, COMT, DDAH1, SURF4, PCBP1, DDX39B, FSCN1, SSBP1, EPS8L1, BRK1, ATL2, FN1, ITGB4, VPS4B, EFHD2, EEF1G, SELENOF, EIF2S3, ACSL3, ILF2, EIF4A3, HADH, ERLIN1, ITIH2, NUCLEOLIN, NIT2, SELENBP1, PPT1, ACTB, ELOC, KHDRBS1, COPS2, SCPEP1, PPP2R2A, U2AF2, EMC1, EHD2, PHGDH, KRT5, PLP2, THBS1, DCXR, ASPH, PSMB9, TFAM, PSMD1, PPP2R1A, NDUFV1, ALDH1A3, BROX, SUMF2, C3, EPS8, IAH1, CSTF2, ESD, HSD17B4, RHOG, PFKP, LSM14A, TPP1, HEBP2, ALDH3B1, RSPH9, LAMTOR1, KIF5B, SHMT2, EIF4B, FUS, KYAT3, IL18, DPP3, RPL23, DTX3L, EGFR, IGFBP3, MIPEP, CSNK2B, GLB1, HACL2, KGD4, SERPINB9, PSME1, VARS1, MTX2, CNBP, SCAMP3, LIMS4, ACOX1, LMNA, OPTN, RPL13, RSL1D1, LMAN1, EMD, FZD6, EIF5B, HSP90AB1, FLII, SRSF4, UBE2M, STIP1, MTHFD1, RETSAT, HMGB3, FUCA2, HP, GNB1, CHMP1A, XRCC5, EEA1, KRT2, RPS6KA1, ALOX15B, TMEM160, SAA2-SAA4, LMO7, TNPO3, ATP6V1A, UBA2, CSNK2A1, MRPL47, RPL22, GCLM, PRPF40A, RPS3, CBR4, ARPC5, PROSER2, GAPDH, SRSF5, SACM1L, PCYOX1, EPRS1, ACBD3, BCAT2, PSMA4, TGM1, FTSJ3, RBM8A, EPHB4, COPB1, RABEP2, STARD5, ENO3, GSPT1, GPRC5A, MAP4, UFSP2, FAHD1, ECH1, CCT5, LAD1, GRHPR, ANXA2, NDUFS6, KRT17, DDX5, VWA5A, RPS19, HNRNPK, PA2G4, MED18, GPD1L, CALR, ATP5PB, RPL10A, MUC4, DNALI1, CASP3, CD82, NOMO1, PDXK, TOMM70, CYC1, RPL4, PSCA, RPL27, SLFN5, NIBAN2, NEBL, SH3GLB2, NUCKS1, CNN2, AK2, DYNLL2, PSMD2, RPS8, DDR1, RPL11, MX1, SLC25A5, MOGS, APRT, KRT15, SSH3, FAF2, PICALM, COPE, TSPO, CDV3, H2BC11, LRPPRC, PPIB, GBP6, NAGK, C1QBP, DCPH1, TP53I3, DNAJC7, PLEC, TUBB6, ME2, GALNT1, NRAS, EIF3K, PCCA, CMAS, SNRPF, UFD1, C6orf132, RPS26, CPSF6, RDH11, PPIL3, NAPA, DCTN1, RPL37, S100A13, TJP1, NDUFS3, CDC50B, ARL8B, TRMT112, LYPLA1, PRKAR2A, LAMB3, EPCAM, TXNL1, KTN1, GCN1, XPO1, CAPRIN1, NCKAP1, XPNPEP1, MSMB, COPZ1, PTPA, HNRNPU, CSTB, PFDN1, ASAH1, SLC25A3, RPL5, HNRNPUL1, STOM, ASCC2, FIS1, DDX17, CDK5RAP3, SIAE, UBR4, PRKDC, RPL26, NUDT9, HIBCH, VILL, ETFB, NME1-NME2, THEM6, SCAMP2, HLA-A, GPNMB, HP1BP3, EIF3D, RARS1, ALDH5A1, GRPEL1, ALDH18A1, SLC25A1, RPLP2, ATP6V1C1, EIF4A2, MBOAT7, RNF213, ACO2, CCT7, TARDBP, SRI, LSS, ATP5PD, SH3GLB1, SCEL, MAP2K2, PSMD4, UPK3BL2, EEF1A1, RPS10, MPP7, CYCS, GANAB, HMGCL, STOML2, S100A10, GYG1, CCDC47, ALDH1A1, ALDOA, CAVIN2, MAGT1, ATP6V1G1, PRDX3, CDK11B, PTCD3, PRPF8, REEP5, ENAH, RDH10, CCT8, PRDX6, COXFA4, PLEKHD1, LDHA, CISD1, ATP1B1, PML, PSMD7, RAC1, HSP90AA1, STX4, STK39, HSPD1, LMNB1, PFN2, RAB6A, LYPLA2, SEPHS1, ALG2, CKMT1A, TGFBI, PRKAG1, SERPINA5, SERBP1, DAP3, GIPC1, TKT, PRKCD, ITPR3, SEC24D, PFKL, CDC37, SBDS, NARS1, HADHB, CAPZB, HIBADH, APOC1, GBP1, VPS26B, GSS, IPO5, VPS18, MPI, DHRS7, GCLC, HDHD5, SNRPA, NQO1, SLC25A6, PSMD3, LDHB, HYOU1, GMFB, EPHX1, ATAD3A, FDXR, UQCRB, GMPS, ATP5F1D, LRBA, RPL12, SNRPG, STARD10, HDGF, PGLS, BPNT1, NDUFS2, LARS1, AGL, SOWAHC, LAP3, RPL15, SLC44A4, MRPL4, PKM, SNRPB, EVPL, NHERF1, IARS2, RPL38, GART, PKP1, UGGT1, PAK4, FH, RPL30, DDRGK1, RPL36, ACAT1, RPS23, CTSC, NAMPT, OCIAD1, SUB1, RPL23A, KRT10, FGA, ACSF2, USP9X, ARMH3, OTUB1, NIPSNAP1, ALDH6A1, TAGLN2, IKBKB, CNDP2, SPRR1B, SEC24C, FLYWCH2, CLINT1, TBCA, DGKB, OAS3, S100A16, NSFL1C, CCDC154, TALDO1, EPB41L1, CTSD, ACTN1, RPL8, RAB1B, CD59, CDH1, ACADSB, DLAT, ZC2HC1A, SRP72, ANXA11, YWHAH, PPIL1, JUP, CRABP2, WDR11, MEAK7, CD2AP, MT-CO2, PRRC1, LITAF, NDUFA7, HNRNPD, GSR, ERH, RNH1, CCAR2, SNU13, GNPDA1, AKR1C2, KYNU, CCT6A, DCTN6, RPL24, ALDH2, VAMP8, NAP1L1, PPA1, NHSL3, EEF1B2, HADHA, PREP, PITRM1, AHNAK, ETHE1, NSDHL, ILK, RUVBL1, ALDOC, PFDN5, DNPH1, FAU, BRD4, ACTBL2, PPIH, COPA, IGFBP7, MPST, IST1, SAR1A, HEXB, TMEM109, AK4, HSPE1, PCMT1, ACADM, STEAP4, S100P, KIF13B, DERA, ACADVL, ALYREF, AIMP2, ANXA8, CPOX, RPL35A, TOMM22, VTA1, PLS3, B2M, IFITM3, CAPN2, NUDT5, FBLIM1, CKAP4, ALCAM, AP1G1, FHL2, SLC16A1, PIP4P1, CASK, AK3, AGA, CAPNS1, MUC5AC, AKR1A1, BPIFA1, COASY, TRIM25, TPM3, CRAT, PIR, RPN2, ATP5IF1, ISOC2, DSP, NINL, GRN, CXCL17, SFN, PGGT1B, RPS5, PABPC1, CBR3, ACOT7, MANF, UFC1, WFDC2, TES, RPS2, UBE2V2, TXN, NIPSNAP2, ARPC2, GORASP2, ATIC, ST14, EEF2, MYL12A, PRPSAP2, ARCN1, GPI, TMCC3, YARS2, CUL3, SCCPDH, PSMD14, SRSF1, GAMT, BID, CALM2, FAM114A1, NPEPPS, CDK5, GSTK1, SERPINB1, EIF4H, TPPP3, THUMPD1, YARS1, ERO1A, SRSF3, DYNLL1, U2AF1, TTLL12, LSM6, ACTR2, CDC42EP4, PDXDC1, RTN4, CRKL, SSR1, MLEC, SERPINB6, P4HB, YBX1, RPS27L, RCC2, PNP, APOC3, QPRT, UFM1, TPT1, KRT36, RPS11, NIT1, ST13, MDH1, CUL2, RBM25, CYB5R3, DDX46, DDOST, YWHAE, DECR1, IPO7, METAP2, RANBP1, SERPINF1, KRT1, ATXN2L, RPSA, APOL2, SCGB1A1, EIF3C, S100A2, ATP2C1, HNRNPA2B1, CPD, LEMD2, AP2A1, PGK1, MRPL9, PALLD, TNPO1, DAZAP1, DDX3X, SH3BGRL3, NNT, REPS1, HINT1, TMED2, FOLR1, MYO1B, PARP1, MT1G, AKR1C3, CARS2, PITPNB, HSPB1, ANXA1, CSNK1A1, RPL34, RPL17-C18orf32, LAMP1, PEF1, DLD, HNRNPA3, RPL36A, CTSV, CCAR1, SLC35B2, YTHDF3, SERPINB5, PDIA6, TCF25, PLD3, RAB7A, CDC42BPB, FAM120A, PLAU, ACTN4, TUFM, TXNDC5, PDCD6IP, EIF3H, FUCA1, NOP56, ADIRF, PSMB4, SLC15A2, HSD17B10, SERPINB3, EIF4A1, MGST3, PDCD4, PSMA7, MAT2A, UQCRC1, SLC12A2, UBE2D3, CORO1B, MRPL3, NUP155, C1orf116, NUDT21, KRT9, PTRH2, NDUFS7, DKC1, SUMO2, RPS16, UMPS, XPO7, PGM1, LAMC2, TMED10, ZC3H18, PRKRA, VPS29, ANXA7, NDUFB11, DNAJC3, SEC13, MAGOHB, AP2M1, GLO1, SAA1, CALD1, LPP, DIAPH1, DNM1L, SEC23IP, CAV1, PRPF6, CBX3, RPL32, CS, GPS1, MISP, CAPN1, CD151, PCBP2, AGO2, CDS2, CIAPIN1, CNTRL, RPS9, ZDHHC13, AIP, FCGBP, EIF2B2, MYO6, DPP7, THRAP3, PTGFRN, KRT8, VAPA, AARS1, CFH, PPME1, RAP1A, CUL4B, RPL10, SNRPD2, HSP90B1, RPS25, MATR3, OGDH, AP2B1, ACTR3, COL1A1, TTR, GFER, QNG1, CTTN, NDUFB10, RANBP2, CNOT12, SPTAN1, TIMP1, RAP2C, SNX12, ST6GAL1, GNAI2, TRAFD1, ZYX, EIF3A, PARP14, RPL21, UBA5, CYBA, ADH5, QDPR, FTH1, PEX3, CYB5R1, SORD, HNRNPA0, IVD, MPC2, NAP1L4, NFKB1, ANXA8L1, NACA, TOMM34, UBA52, CDC42, EMSY, CARHSP1, PITPNA, NT5C3A, GGCT, CSNK2A2, CFL1, ARPC5L, DNM2, RAB1A, TOLLIP, CIB1, YWHAG, SERPINA1, ACAD9, ACAA1, RPS20, CST3, JPT2, RPL7A, RAP1B, TOMM5, HCLS1, ERMP1, CAB39, RPL36AL, OSBP, IL1RN, WDR1, SLC25A11, NAPG, LIMA1, RAB2A, SOD2, PTTG1IP, DDX6, INTS3, H1-10, DRG2, S100A8, HK1, PHB1, NADK, EIF3E, EIF3M, H1-0, PPIF, G6PD, MAPRE1, UQCRQ, UBE2L3, PPP1CA, TUBA1C, CXCL8, RPS24, CEACAM5, SCAMP4, GM2A, PDLIM1, UBA1, KPNA1, SSR4, RPL14, NAA15, PSMB6, ARSA, DHX9, BZW2, TBC1D8B, PSMD13, TPD52L2, SCGB3A1, TCP1, COX7A2, AP1B1, GSTO1, NT5C, LGALS1, SRD5A3, KDSR, CLPP, BAG3, RO60, LUC7L2, SRSF11, ZG16B, RPN1, RPL3, SPTLC1, NUDT19, MYOF, MDH2, SF3B2, NAXE, FECH, DGLUCY, NDUFS1, CD44, PPP1CB, ABCD2, HNRNPUL2, NLRP2, IQGAP1, A1BG, CEP63, PC, FAM162A, DDA1, SUCLA2, STRIP2, RAB24, GLRX3, ASCC3, RPL7, FDPS, ATXN10, SPRR3, NDUFA9, ANK3, RPS3A, ABHD10, YWHAQ, PGM2, KRT31, PAFAH1B2, TCERG1, RPL13A, GLOD4, RPL18A, TIMM50, ECI1, HSD17B2, HMGB2, DLST, EIF2A, APOA2, H2AZ1, ARHGEF7, ADH7, IPO4, SMARCA4, HINT2, COPS4, PEBP1, ZC3HAV1, COX7C, ATP1B3, AP1S1, STAT3, RAB5C, RPS18, GALNT7, PPM1G, GAA, TMED7, IDH3B, SH3PXD2B, EWSR1, HNRNPH1, ERAP1, CTBP2, FBL, MARCKS, ALG5, PARK7, RAB22A, TST, PTGR1, NPC2, OSTC, SLC25A24, PGAM1, PSMD9, NONO, VPS45, DEFA1, DHRS9, SERPINB2, SUCLG1, EIF3G, UPK1B, PLIN3, SERPINB4, SEPTIN11, RUVBL2, RPS27A, UBAP2L, GMDS, OPLAH, NSF, GPC1, ARIH1, UPF1, HSPA4, CLPTM1, AKR1C1, PPFIBP2, DEK, UFL1, CHP1, MYO1C, HSPH1, RPS15A, AKR7A2, SRRT, EIF3F, CHMP1B, PTBP1, ACO1, XRCC6, LETM1, GOT1, RPS29, GOT2, PDIA3, PSME2, IARS1, GALNT2, EHD4, HSPA1B, SLC6A14, MYDGF, ZNF609, OAS2, PDHA1, ATP6V1E1, S100A9, LMAN2, ALDH4A1, PSMB3, USP5, YAP1, FKBP4, TRIM28, SEC22B, GDI1, ADAM10, SET, RRBP1, ARPC3, UBA6, PSME4, NDUFA8, PTPN23, TXNDC12, PYGB, SACK1H, SPTBN2, RPL28, PRRC2C, GGH, GSTA1, STAT6, PACSIN2, HSPA8, ATAD1, LNPK, COPS8, NDUFA10, VDAC2, RAC2, UBA7, PREB, ADD1, AK1, CLIC4, RPS7, LCN2, HNRNPF, AHCY, PHPT1, RTCB, SUCLG2, CHCHD3, PPL, COX4I1, CRIP2, ACAT2, HOOK2, DDT, TUBA4A, VDAC3, SEC62, HSPA5, MTAP, MAPK1, AGFG1, PRPF19, IGFBP2, PPP2CA, RAB27B, OAT, PDLIM5, COX6C, PPA2, TMEM134, LTA4H, COG1, SSB, TOP1, BLVRB, TARS1, RPL35, IRF6, CNN3, ITGA6, ABCE1, ARFGEF1, TAGLN, RPL37A, SLC44A2, SNX6, COX5B, USP14, PXN, LGALS7, CORO1C, CLIC6, RPA1, ATP2A2, ATP5F1C, XRN2, LMF2, VCL, GBA1, MAIP1, TMEM41B, HDHD3, NUMA1, RPA2, UNC45A, RBMX, ARHGEF16, S100A14, SDHB, SPTBN1, ISG15, AFG3L2, RER1, DYNC1I2, GALE, PCK2, CAT, OTUD4, AIMP1, ITGA3, ERP44, PPID, MYH14, GBE1, LARP1, DLGAP4, CWC15, TMC4, SPATS2L, TPR, VASP, EFTUD2, RPL18, POTEJ, PAK2, BCLAF1, LXN, SEC23A, PURB, TSG101, ACP2, PGD, COBLL1, KPNB1, GNS, CARS1, CASP6, DGKA, H3C1, TECR, SPR, ACSL1, ACLY, ADAM17, AKR1B10, PDHB, COQ6, ENSA, POR, DDB1, DHRS1, STXBP2, FN3KRP, NOLC1, CLTC, PRODH, EIF4E, STIM1, SERPINA3, HCFC1, PSMB2, GFM2, RHOA, TMEM205, SDC1, BASP1, RPS6, TWF2, RPS21, LUC7L3, SAFB, NCCRP1, ANAPC7, RAB11B, CTSH, G3BP1, NDUFB9, LMNB2, LLGL2, ANXA5, ATOX1, EMC8, DNAJB1, ELAVL1, ATP1A1, PHB2, PHYHD1, FABP5, NHERF2, EML4, ACTC1, KRT6B, ACIN1, LGALS3, VPS25, NVL, RBPMS, PSMD11, FUBP1, IDH2, DNASE2, KRT14, TRIM29, DYNC1LI1, CCT2, VPS35, TPM1, UCHL5, GK, CTNNA1, CD47, NUTF2, ITGB1, CPT1A, S100A4, APOA1, TMPO, ESYT2, DHRS4, CTNNB1, ALDH16A1, GPX4, ENOSF1, EEF1D, MMAB, YWHAZ, SHC1, PRKCSH, OCIAD2, CPNE1, MRPL11, PI3, CD46, BSG, RAB13, ARFIP1, GDI2, H4C1, SRP9, DSTN, PRDX1, CISD2, PAFAH1B1, ITGB6, CLIC1, CIRBP, PUF60, HNRNPL, EIF3B, ALG1, CMC1, PURA, PRMT5, ACACA, SNX3, PDCD10, MCTS2, LGMN, LRG1, H2BC15, PELP1, HLA-DRB1, CANX, ZNF185, SCRN1, SF3A3, ALDH9A1, DNAJC19, PPDPF, ADSS2, LRRC47, CYFIP1, RPS15, AKR1B1, RPLP0, MAT2B, GNAI1, RPRM, PTMA, ARFIP2, SPRR1A, ATP5MC3, MCCC2, ESYT1, PYGM, SEC11A, ABHD14B, SEPTIN7, AP1M2, ANP32A, LIN7C, TSN, HK2, CAP1, MOB1B, PYM1, HNRNPA1, ATP6V1B2, BPIFB1, MARK2, MESD, HMGXB3, TXNDC17, RRAGB, IMPDH2, SQOR, SNX18, YWHAB, PGRMC1, CRIP1, STRAP, PSMB1, OS9, EPS8L2, GSTT1, MUC1, CAPZA1, IFI30, SERPINB13, PSMB10, PAICS, SEPTIN9, HNRNPC, OPA1, CES2, H1-4, AHCYL1, NADSYN1, RPS4X, CYP4X1, SYNGR2, CCT4, CAPG, ATP5MG, RBM22, ACOT13, PRDX2, S100A6, AQP5, MRE11, PSMC6, IRGQ, NDUFA5, ETFA, SLK, MTCH2, NAPRT, JPT1, PSMA2, FDFT1, PSMC3, IMMT, DYNC1H1, SF3B1, AHNAK2, AGR2, CSE1L, CCT3, TYMP, GOLGA2, MUC5B, CKB, KRT4, EIF2S2, ARPC4-TTLL3, COG7, PRMT1, RPS13, RPL31, DDX1, PFN1, ARHGDIA, HSPG2, SKP1, MRPL50, ILF3, ITIH4, LY6D, PUDP, SLC44A1, PLS1, CD63, NPM1, TMEM43, SLC34A2, RALA, UBE2I, ETF1, FAM3C, UBE2N, SLPI, TBC1D15, RPL6, SLC3A2, FKBP5, NEDD8-MDP1, HDHD2, AHSA1, PPCS, AFDN, TCIRG1, MECR, AGRN, NUP35, TIMM29, HSPA4L, DYNC1LI2, EZR, NDUFV2, MT-ATP8, HNRNPM, GSN, ARMC1, NDUFA12, H1-1, RPS14, OAS1, NUDC, CXCL1, BTF3, CTSB, GLUL, TMED5, CYP51A1
Column: Table3.xlsx-Sheet1-Gene

Paper: PMC12518343
